Gene lists read by software from the paper's tables and supplementary files (Rummagene). Names were converted to human gene symbols, whatever the organism studied; row order is not kept.

Genes (5): ACSL4, GAPDH, GPX4, PTGS2, SLC7A11
Column: dddt-17-283.nxml--Name
Caption: reference gene for normalization of target gene expression. The RT-qPCR primers are listed in **Table 1**  Primer SequencesKi67ReverseGPX4PTGS2SLC7A11ACSL4GAPDH

Paper: PMC9900154
